Source: Rummagene, which extracts columns of genes from supplementary tables. Genes are given as human symbols even where the study used another organism, and not in the table's order.

Genes (20): C3 C3AR1 C4B CFB CFH CPB2 F2R F3 FGA FGB FGG MBL2 PLAT PLAU PROS1 SERPINA1 SERPINE1 SERPINF2 THBD VWF
Column: 12884_2025_Article_7221.nxml-Table_1-Gene_symbol

Paper: PMC11780793
